Paper: PMC13511736
Gene lists read by software from the paper's tables and supplementary files (Rummagene). Names were converted to human gene symbols, whatever the organism studied; row order is not kept.

Column: v1.xml-Table_3-Gene
Genes (22): BARX2 BCL6 BHLHE40 CREB3 GFI1 HDAC9 IRF7 IRX3 JUNB MAFB MCRS1 MTF1 RBM15B RING1 TFE3 TNRC6B TSHZ2 UBTF ZMIZ2 ZNF33B ZNF350 ZNF600
